Paper: PMC4535618
Gene lists read by software from the paper's tables and supplementary files (Rummagene). Names were converted to human gene symbols, whatever the organism studied; row order is not kept.

Column: supp_dsv011_dsv011supp_table3.xlsx-KWB-Unnamed_7
Caption: Supplementary Data
Genes (87): CCNB3, GABRG2, SDK1, CCNI2, RBM20, NIBAN2, PLCH2, DCHS1, SLC1A7, APLF, SLC12A5, AGXT, MPLKIP, BTNL9, OR2B6, LTBP2, CYP46A1, CIITA, ENG, SLC4A9, KNDC1, PRDM15, SFI1, ETV4, EVPL, CPPED1, NPC1L1, TMEM204, OR10J5, LRRC46, C9orf43, TFF3, OR8B4, ITGBL1, PKD1, CENPF, CPNE1, TG, SLC22A11, CHRNG, CD55, MYO7A, VWA2, ZNF425, PPP1R3G, SOWAHB, SERPINE3, TACC2, FKTN, DDX60, LCN9, TERT, ALDH3B2, SLF1, AZGP1, SARDH, NHSL1, ADPRHL1, PLEKHJ1, MPST, ZNF662, FLG2, C1orf167, ABHD1, OR1N2, RAMP2, DNHD1, GLI4, NTRK1, HMCN1, CSN3, ROS1, THAP4, KCP, RILP, ARMC5, HNRNPA2B1, UMODL1, SDC1, SLC47A2, BEX5, CAPN7, BTBD16, C1orf53, MZB1, ANKRD55, UNC5B

Column: supp_dsv011_dsv011supp_table3.xlsx-KNP-Gene_name
Caption: Supplementary Data
Genes (13): FGD4, HTATSF1, COL6A2, C1orf167, SDK1, TTYH3, KLRG1, MC1R, IQCE, MSANTD1, MAP10, MAGED4B, PFAS

Column: supp_dsv011_dsv011supp_table3.xlsx-DUR-Gene_name
Caption: Supplementary Data
Genes (10): VSIG8, SLC23A3, ADAM33, SCN4A, NOTCH4, DCLK3, KCNK17, ZNF383, TMPRSS11B, MSH3

Column: supp_dsv011_dsv011supp_table3.xlsx-LAN-Gene_name
Caption: Supplementary Data
Genes (5): DISP2, DNHD1, TBCD, FNDC1, ZDHHC18

Column: supp_dsv011_dsv011supp_table2.xlsx-nsSNP-Unnamed_63
Caption: Supplementary Data
Genes (154): ATXN1, ZNF648, GRAMD1A, CEP295, DUSP26, ADPRHL1, TGFBI, AKNAD1, ZNF689, OPN1SW, MTRR, VPS9D1, MR1, SLC36A3, IL25, DMKN, SNX10, AGER, SRD5A1, MYH9, SEC24A, FAM216B, MORC1, ZFP57, DHDH, SAMD14, SLC23A3, FPGS, ZSCAN12, C1orf159, SLC4A5, CLASP2, FAM131C, FAM13C, ERI3, OSBPL11, ASS1, MRPS6, MECR, OAS1, TRPM6, CD83, C1orf167, CHLSN, CLTRN, NCOR1, DHCR7, SPPL3, SLC33A2, GPR137B, DCHS2, TRIM15, ADCY1, MAGED4B, TPT1, ROS1, MYO1B, WSCD2, LYST, NCKAP1, SMOC2, IGSF22, CYP4X1, ADAMTS20, BAP1, KRABD2, ZNF704, OR6K6, CLCN1, DST, CCDC138, XPO7, OVCH1, PFKFB3, SURF6, PACS1, BICRA, ALLC, ITGA6, CEP350, MAST2, HSF2, DDX60, OR1N1, GATA3, LRP1B, KTN1, RNFT1, CATSPERQ, IL17RD, TLR5, PWP2, EEA1, C9, SSTR2, BCHE, WNK4, ZNF248, PANK2, IGSF5, SSR2, PPEF2, ITSN2, MST1R, CCDC30, TSPOAP1, PUS7, DZIP1L, WASHC5, MLNR, USP38, SPHKAP, CRY2, HOXD13, PRKX, LTBP1, ZNF425, CASP12, BTBD16, BCAR1, OR8D2, NLRC4, C8A, TMEM108, DEPDC4, CENPE, GTF2IRD1, IFT122, CNTN3, CNGB1, KCP, DHRS11, DDC, NHERF4, SEL1L2, MYO5B, ATP11B, UBOX5, CHRNA5, ZNF423, KLHL35, SLC13A4, SLC4A7, BST1, ZC3H6, IBSP, RNF213, NEK1, PARP3, TCP11, ANKRD22, REDIC1, STXBP3, LAMA5
